Source: Rummagene, which extracts columns of genes from supplementary tables. Genes are given as human symbols even where the study used another organism, and not in the table's order.

Genes (13): CLIC4, CXCL12, LOXL2, LTBP2, MT-CO2, MYL6, PLAUR, PLOD2, SMAD3, TAGLN, TFPI2, TGFB1, TPM2
Column: bcr995.nxml--Gene_symbol
Caption: The results, shown in Table **2**  Myofibroblast-related genes that are differentially upregulated in fibroblasts activated by serum compared with serum-starved fibroblastsLOXL2PLOD2PLAURTAGLNTPM2MYL6TFPI2SMAD3CXCL12TGFB1LTBP2COX2CLIC4

Paper: PMC1143574
